Paper: PMC6095017
Gene lists read by software from the paper's tables and supplementary files (Rummagene). Names were converted to human gene symbols, whatever the organism studied; row order is not kept.

Column: idrd-25-1494222.nxml--Run
Caption: State-Ease Inc., MN. A total of 15 SSG-NDLs formulations were prepared, as indicated in **Table 1**  Composition, entrapment efficiency, and vesicle size of SSG-NDLsX1 (mg/ml)F1F2F3F4F5F6F7F8F9F10F11F12F13F14F15
Genes (10): F9, F8, F3, F2, F10, F11, ATP5PF, F5, F7, F12
